Gene lists read by software from the paper's tables and supplementary files (Rummagene). Names were converted to human gene symbols, whatever the organism studied; row order is not kept.

Genes (46): PYGM, ALDH4A1, ATP2A2, TNNI1, MYL1, NEB, PDHA1, SLC25A5, HSDL2, OXCT1, ACADS, SUCLG2, IDH3B, COL1A1, ECHDC2, MYH2, AK1, ACADVL, CKM, RRBP1, ECH1, ATP5PO, ACO2, ALDOC, MYH8, GAPDH, CYB5R1, ENO3, PGK1, AK3, DLD, ACSF2, DHRS4, ATP2A1, RAB10, PDLIM5, ALB, PFKM, ACTG2, AMPD1, ALDH6A1, ASPN, ETFA, ALDH2, CRAT, HADHA
Column: mmc8.csv--node1
Caption: Supplementary data 8

Genes (51): COL1A2, SPTAN1, DHRS4, RAB10, TNNI1, SLC25A5, ALDH4A1, SUCLG2, ETFA, PYGM, MB, PFKM, MYL1, MCU, ALDH6A1, ACADVL, ALDH2, HSDL2, CKM, GAPDH, TPM1, PDHA1, TPI1, MYH2, PDLIM5, STOML2, ENO3, MYH8, OGN, OXCT1, ECHDC2, IDH3B, SUPT16H, LDHD, ATP5PO, CRAT, ALDOC, AK3, AMPD1, DLD, ATP2A2, NDUFA3, PGK1, ACO2, ECH1, NEB, TXNRD2, CRYZ, HADHA, VDAC3, ACSF2
Column: mmc8.csv--node2
Caption: Supplementary data 8

Genes (68): PYGM, MYL1, HADHA, FHL1, ALDH6A1, ACTG2, SUCLG2, ACSF2, TNNI1, ASPN, GAPDH, HSDL2, NDUFA3, CRAT, MYH2, ALDH2, CKM, MB, ACO2, ENO3, CYB5R1, PDHA1, SLC25A5, COL1A1, PGK1, AMPD1, CRYZ, ECHDC2, DLD, SAMD8, ECH1, OXCT1, MYH4, VDAC3, ETFA, ALDOC, SUPT16H, IDE, PFKM, PDLIM7, ACADVL, ALB, NEB, AK3, MYH8, ACADS, OGN, TXNRD2, RAB10, IDH3B, COL1A2, ALDH4A1, ATP2A1, MCU, AK1, STOML2, TPM1, TNNT3, ATP5PO, NIPSNAP2, SPTAN1, RRBP1, PDLIM5, ATP2A2, TPI1, LDHD, CA3, DHRS4
Column: mmc5.csv--Gene_Name
Caption: Supplementary data 5

Genes (306): SLC25A4, COL1A2, NDUFS1, TPM1, HADH, UQCRB, DLAT, MB, PRDX3, CRYAB, ATP5F1D, IVD, WDR1, NPEPPS, ATP5F1E, PFKM, CYC1, UQCRC2, ATP5PB, GAPDH, CKM, SLC25A6, PGM1, ADHFE1, PDK3, KLHL41, ENO2, CAPZB, SPTAN1, MCU, ALDH5A1, HINT2, CALM3, ATP5PD, HIBCH, PYGL, ACSF2, CPT1B, NDUFA2, FAM185A, BDH1, TOP1, SUPT16H, ACTN2, ALB, PCCA, ECH1, TNNC1, COX5B, NNT, ACTA1, DHDH, HSP90AA1, PDHB, COQ9, ALDH6A1, AK1, SMPX, NDUFA7, TNNI1, USP14, ME2, HSD17B10, PCMT1, SPR, MYH2, PHKB, L2HGDH, XPNPEP1, MT-ATP8, PDHA1, PFN1, ETFA, RPL6, G3BP2, ATP5MF, TNRC6B, LMCD1, HERC2, EEF1A2, POLR3D, LAP3, ALDOC, NDUFB9, NLRX1, COX7A1, DBT, AK3, AK4, FNDC3A, CASQ1, LAMA2, LYPLA1, IDE, ACADSB, MYH8, ETFB, TMEM38A, LAMC1, MYL3, PARK7, GMPR, LDHB, GPD1, ACADS, TNNT1, MYL11, SLC25A11, PRDX6, PDHX, SDR39U1, ACAD8, DARS2, FASN, ACAA2, CACNA2D1, RANBP2, PNPT1, FBN1, HSPE1, HSPG2, USP15, SLC25A5, NAXE, ALDH4A1, ABHD10, PNPO, ACYP2, COX6B1, AMPD1, CYB5R1, VDAC1, LONP1, AUH, CDH13, ACAT1, TF, ATP2A2, FABP3, ENO3, MCCC2, GOT1, ATP5MG, ALDH2, GOT2, GPI, NDUFA10, RAB3A, YWHAG, SLC25A3, LMTK2, UBE2D2, DLD, COX4I1, ETFDH, ACADL, TXNRD2, AIFM1, DLST, GLRX, ECHDC2, PYGM, OGDH, HSDL2, CBR4, SRL, MYOT, PEBP1, LGALS1, BCAT2, ATP5F1C, UQCRFS1, MYH4, PGAM1, ACSM5, MYL2, SOD1, PGAM2, ALDH7A1, NEB, PRELP, VDAC3, YWHAE, HADHA, CDX1, DHRS4, TACC1, PRDX2, BLMH, UQCRQ, NADK2, FBP2, SLC25A12, ECHS1, SAMD8, GSTZ1, DARS1, APC2, SIRT5, COQ6, HSD17B4, SUCLG2, SHMT2, PDLIM7, MCAT, ATG16L2, NDUFV2, GATD3, TNNT3, H1-3, MACROD1, RAB10, OGN, NDUFA9, IDH3B, NDUFA3, CSRP3, LDHD, PHB2, SUCLA2, HSPA1A, CRAT, MYL6B, MYOM1, FHL1, OXCT1, CENPF, ANXA2, EHHADH, IDH3A, DES, ACTG2, ACSS3, ASPH, DECR1, PDPR, IBA57, SLC25A24, ACO2, AKR1B1, SUCLG1, RSU1, COL6A2, MECR, ATP5PO, SDHB, MYO18B, CPT2, APOBEC2, ASPN, BRPF1, STOML2, ADSS1, AKR1C3, NIT2, CKMT2, TST, APOO, MYOZ1, PYGB, LDHA, TNNI2, COX5A, BRDT, NDUFA5, PDLIM5, PGK1, IDH2, HSPA8, NDUFB5, HADHB, TPI1, HAGH, CS, HBB, NIPSNAP2, CA3, PHB1, ACTB, ACOT9, PITRM1, PKLR, COX6C, EIF4A1, MYH7B, ACTN3, MIF, COL1A1, CRYZ, PECR, NOC3L, ATP2A1, COL6A1, MMUT, KYAT3, COQ10A, ATP5F1A, MYL1, ACADVL, MDH1, MT-ND5, ACSL1, BIN1, HSPB1, RTN2, RRBP1
Column: mmc1.csv--Gene_Name
Caption: Supplementary data 1

Paper: PMC10740141
